Paper: PMC4636226 (part 11 of 18)
Source: Rummagene, which extracts columns of genes from supplementary tables. Genes are given as human symbols even where the study used another organism, and not in the table's order.

Column: pone.0141171.s004.xls-Genes_Down_mRNA-Unnamed_21
Genes (587): AAK1, ABCA7, ABCF3, ABCG1, ABHD17B, ACIN1, ACTN1, ADNP2, ADPRS, AFF4, AHCTF1, AKAP8, ALG13, AMPD2, ANAPC2, ANKHD1, ANKRD12, ANKRD13D, ANO9, AP1G1, ARFGAP1, ARHGEF18, ARHGEF7, ARID4B, ARID5A, ARIH1, ARRDC2, ASB8, ASXL1, ATG16L1, ATG16L2, ATG4D, ATG9A, ATP13A1, ATP2B1, ATXN1L, ATXN7, B4GALT1, BACH2, BAZ2A, BBX, BCL11B, BCL3, BCL9L, BCLAF1, BIRC3, BMAL1, BPTF, BRD1, BRD4, BROX, C16orf54, C1orf52, CAMK2D, CARMIL2, CASP8, CCAR1, CCDC88C, CCNH, CCNL1, CCNL2, CCNT1, CCNT2, CCR4, CCR7, CD28, CD5, CD83, CDK11A, CDK12, CDK16, CDK17, CDKN1A, CDKN1B, CDR2, CEBPZ, CELF1, CELF2, CEMIP2, CERK, CFD, CHD1, CHD2, CHD8, CHERP, CIRSR, CLASRP, CLC, CLK1, CLK3, CLK4, CNOT6L, CNTRL, COG1, COG3, COQ8A, CORO7, CREBBP, CREBZF, CREM, CRNKL1, CRY2, CRYBG1, CSGALNACT2, CSNK1D, CTC1, CTDSPL2, CTNNB1, CUL5, CXCR3, CXCR4, DBF4, DCAF15, DCAF16, DCAF8, DCTN4, DCTN6, DDIT3, DDX17, DDX56, DDX6, DENND4B, DENND6A, DGKA, DGKD, DHRS3, DHX15, DHX30, DHX36, DHX38, DHX8, DIP2A, DIS3, DIS3L2, DMTF1, DNAJB6, DOCK10, DPH1, DUS3L, DUSP11, DYNLT1, EDC4, EIF1B, EIF2AK3, EIF2B5, EIF5, EML4, ERCC3, ERCC5, ETF1, EZH1, EZR, FAM177A1, FAM193A, FAM193B, FAM76B, FANCA, FASN, FASTKD5, FBXL3, FBXO3, FBXO33, FBXO34, FCER1A, FCHO1, FCHSD1, FHIP2B, FNBP4, FOSL2, FOXK1, FOXP1, FRAT1, FRYL, FTH1, FURIN, FZR1, G3BP2, GABARAPL1, GADD45A, GADD45B, GET4, GGA3, GIGYF2, GLUL, GMEB2, GOLGA8B, GOLT1B, GOSR1, GPCPD1, GPR132, GPR18, GPR183, GRAMD1A, GSPT1, GTF3C1, HAUS3, HBP1, HDAC10, HECTD1, HERC1, HGS, HIF1A, HIP1R, HIPK1, HIVEP1, HLA-B, HLA-C, HLA-DQB1, HLA-DRA, HLA-F, HNRNPH1, HSPA13, HSPA9, ICOS, IDI1, IFNGR1, IFRD1, IKZF5, IL11RA, IP6K1, IQSEC1, IREB2, IRF2BP2, IRS2, ISCA1, IST1, ITGA5, ITPKB, JADE1, JAK3, JMJD1C, JMJD6, JOSD1, JUND, KANSL2, KAT6A, KBTBD2, KCNQ1, KCTD5, KDM2A, KDM3A, KDM3B, KDM6A, KDM6B, KHNYN, KLF16, KLF3, KLHDC2, KLHL24, KMT2D, KMT2E, KRT1, LEPROTL1, LFNG, LIMK2, LMBR1L, LPIN1, LRIG1, LRRC37B, LTBP3, LUC7L, LUC7L3, LYPD3, LZTR1, MACF1, MADD, MAFK, MAML2, MAN2C1, MAP2K7, MAP3K14, MAP4K4, MAPK8IP3, MAU2, MBIP, MED13L, MED17, MED6, MEF2D, MEPCE, METRNL, METTL16, MGAT5, MIDEAS, MIDN, MMS19, MPP7, MTERF4, MTFP1, MTMR6, MUTYH, MXI1, MYBBP1A, MYO15B, MYO9B, NAA16, NAMPT, NAXD, NBEAL2, NCOA5, NCOR2, NDEL1, NDST2, NECAP1, NEMF, NFE2L2, NFKB1, NFKB2, NFKBIZ, NFRKB, NGDN, NIPBL, NISCH, NLRC5, NLRP1, NOL11, NOL4L, NOL8, NOP2, NR1D2, NR2C2, NR3C1, NR4A1, NR4A2, NUMA1, NUP153, NUP54, NXF1, OGA, OGT, OSBP, OSER1, P2RY10, PAFAH1B2, PAG1, PAN3, PASK, PCNX3, PDCD4, PDE4B, PDE4D, PDP1, PELI1, PER1, PFKFB3, PGGHG, PGRMC2, PHF12, PHF3, PHRF1, PIK3CA, PIK3CD, PIK3IP1, PIK3R1, PIK3R5, PILRB, PIM3, PIP4P1, PKD1, PLA2G6, PLCD1, PLCG1, PLEKHA2, PLK3, PNN, PNPLA2, PNPLA8, POLR3E, POLRMT, PPAN, PPARD, PPIG, PPP1CB, PPP1R16B, PPP4R3A, PRDM2, PRP4K, PRPF38B, PRPF39, PRRC2C, PTCD3, PTGER4, PTP4A1, PWP2, QRICH1, R3HDM2, RAB11FIP4, RAB21, RAB30, RAB8B, RAE1, RANBP2, RANGAP1, RAPGEF6, RASGRP2, RB1CC1, RBBP6, RBM25, RBM38, RBM39, RBM5, RELA, RERE, REV1, REXO1, RFC1, RGCC, RGS1, RGS2, RHOT2, RNF125, RNF138, RNF166, RNF19A, RNF25, RNF4, RNF44, RNMT, ROCK1, RORA, RPS26, RRN3, RSRC2, RSRP1, S100B, S1PR1, SAFB2, SAMSN1, SART3, SBNO2, SC5D, SCAF8, SDCBP, SDE2, SEC14L2, SECISBP2L, SELENOK, SELENOO, SEMA4D, SERINC1, SERINC5, SESN1, SESN3, SETD1B, SETD2, SETD5, SF1, SFI1, SFPQ, SFXN1, SGSH, SGSM2, SGTB, SIK1, SIK3, SIN3B, SIRAL2, SIRT1, SKI, SLA, SLC12A6, SLC12A7, SLC16A3, SLC20A1, SLC25A45, SLC2A3, SLC38A2, SLC5A6, SLC7A5, SLC8B1, SMAD4, SMAD7, SMNDC1, SMPD4, SNN, SNRK, SPEN, SPPL2B, SPTBN1, SPTY2D1, SREBF1, SREK1, SRGN, SRRM1, SRRM2, SRRT, SRSF11, SRSF2, SRSF6, STAT3, STK4, SUN1, SUPV3L1, SYAP1, TAMALIN, TARDBP, TBC1D10A, TBC1D15, TCERG1, TCF20, TCP11L2, TENT4B, TENT5C, TFIP11, TGFBR2, TGIF1, TGIF2, THAP7, THRA, THRAP3, THUMPD1, TIAM1, TIMM10B, TIPARP, TLE3, TLK2, TM2D3, TMC8, TMEM131L, TMEM204, TMEM245, TMEM259, TMEM63A, TNFAIP3, TNFRSF10B, TNFRSF25, TNIK, TNRC18, TOE1, TP53BP2, TPCN1, TRABD, TRAF1, TRAPPC14, TRIM13, TRMO, TRMU, TSHZ1, TUBA4A, TUBGCP6, TUT4, TYK2, UBE2B, UHRF2, UPF1, USF1, USP11, USP20, USP3, USP36, USP47, VAMP1, VIRMA, VPS37B, WDR20, WDR33, WDR43, WDR48, WDR74, WHAMM, XAB2, YJU2B, YLPM1, YPEL5, YWHAG, ZBED5, ZBTB17, ZBTB18, ZBTB7A, ZC3H12A, ZC3H12D, ZC3H13, ZC3H7A, ZFP36, ZFYVE27, ZMIZ2, ZNF160, ZNF274, ZNF276, ZNF3, ZNF331, ZNF362, ZNF395, ZNF644, ZSCAN18, ZSCAN25, ZZEF1

Column: pone.0141171.s004.xls-Genes_Down_mRNA-Unnamed_22
Genes (293): ABCA7, ABCF3, ABCG1, ACIN1, ACSL3, AHCTF1, AKAP8, AMPD2, ANAPC2, ANKRD12, AP1G1, ARFGAP1, ARHGEF18, ARHGEF7, ARID5A, ARIH1, ARRDC2, ATG16L1, ATG4D, ATG9A, ATP13A1, ATP2B1, ATXN7, BACH2, BCL3, BCL9L, BHLHE40, BMAL1, BRD1, C1orf52, CCNL1, CCNL2, CCNT1, CCR4, CCR7, CD5, CD83, CDK10, CDK11A, CDK16, CDKN1A, CEMIP2, CFD, CHD1, CHD2, CHERP, CLASRP, CLC, CLK1, CLK4, COG1, COG3, COQ8A, CORO7, CREBBP, CREM, CRNKL1, CRY2, CSNK1D, CSRNP1, CXCR3, CXCR4, DBF4, DCAF8, DDX56, DGKD, DHRS3, DHX36, DHX38, DPH1, DUS3L, DUSP2, DUSP5, EDC4, EEIG1, EIF2AK3, EIF2B5, EIF5, EML4, EZR, FAM177A1, FAM193B, FAM76B, FASN, FCER1A, FHIP2B, FLYWCH1, FNBP4, FOSL2, FRAT1, FRYL, FTH1, FURIN, FZR1, GABARAPL1, GADD45A, GADD45B, GET4, GIGYF2, GMEB2, GPR132, GPR18, GPR183, GSPT1, GTF3C1, GTPBP1, HIP1R, HLA-A, HLA-DQA1, HLA-DQB1, HLA-F, HNRNPH1, HSPA9, ICOS, IDI1, IFNGR1, IFRD1, IL11RA, IQSEC1, IRS2, JMJD1C, JMJD6, JOSD1, JUN, JUND, KANSL2, KDM2A, KDM3B, KDM6B, KHNYN, KLF16, KMT2D, LFNG, LMBR1L, LRIG1, LUC7L, LYPD3, MAFK, MAN2C1, MAP2K7, MAP3K8, MAPK8IP3, MED17, MEF2D, MEPCE, METRNL, MFSD11, MIDN, MTFP1, MTMR6, MUTYH, MYO15B, NAXD, NDST2, NFE2L2, NFKB2, NFRKB, NLRP1, NR1H2, NR4A1, NR4A2, OGA, OSER1, OSM, PDE4B, PDE4D, PDP1, PER1, PFKFB3, PGAP6, PGGHG, PGRMC2, PHF12, PHF3, PHRF1, PIK3CD, PIK3R1, PIM3, PIP4P1, PLA2G6, PLCD1, PLEKHA2, PLK3, POLR3E, PPAN, PPP1CB, PPP1R16B, PRP4K, PRPF38B, PRRC2C, PTGER4, PWP2, QRICH1, RAB11FIP4, RAB30, RAB8B, RABGGTA, RBM38, RBM39, RBM5, RELA, REXO1, RGCC, RGS1, RGS2, RHOT2, RNF125, RNF166, RSRC2, S1PR1, SAMSN1, SART3, SBNO2, SC5D, SEC14L2, SELENOK, SELENOO, SERINC5, SETD1B, SFI1, SFXN1, SIK1, SIK3, SLA, SLC12A6, SLC12A7, SLC16A3, SLC2A3, SLC5A6, SLC7A5, SLC8B1, SMAD7, SOCS1, SOCS3, SPPL2B, SQSTM1, SREBF1, SREK1, SRRM1, SRRM2, SRSF11, SRSF6, SRSF7, SUPV3L1, SYAP1, TAMALIN, TBC1D10A, TECR, TENT5C, TFIP11, TGIF1, THAP7, THRA, THRAP3, TIPARP, TMEM259, TMEM63A, TNFAIP3, TNFRSF10B, TNFRSF25, TNRC18, TOE1, TP53BP2, TRABD, TRAF1, TRMU, TUBA4A, TUBGCP6, TUT4, TXNRD2, UHRF2, UPF1, USP11, USP36, VPS37B, WDR33, WDR48, WDR74, WHAMM, XAB2, YJU2B, YPEL5, ZBTB17, ZBTB7A, ZC3H12A, ZC3H12D, ZC3H18, ZFP36, ZFYVE27, ZNF274, ZNF331, ZPR1, ZSCAN18

Column: pone.0141171.s004.xls-Genes_Down_mRNA-Unnamed_23
Genes (522): AAK1, ABCA7, ABCF3, ABCG1, ABHD17B, ACIN1, ACTN1, ADNP2, ADPRS, AFF4, AHCTF1, AKAP8, ALG13, ANKHD1, ANKRD12, AP1G1, ARFGAP1, ARHGEF18, ARHGEF7, ARID1B, ARID4B, ARID5A, ARIH1, ARRDC2, ASB8, ASXL1, ATG16L1, ATG4D, ATG9A, ATP2B1, ATXN1L, ATXN7, B4GALT1, BACH2, BAG3, BAZ2A, BBX, BCL11B, BCL3, BCL9L, BCLAF1, BMAL1, BNIP3L, BPTF, BRD1, BRD4, BTG2, C16orf54, C1orf52, CAMK2D, CBX4, CCDC88C, CCNH, CCNL1, CCNL2, CCNT1, CCNT2, CCR4, CCR7, CD28, CD5, CD83, CDK11A, CDK12, CDK16, CDK17, CDKN1A, CDKN1B, CDR2, CEBPZ, CELF1, CELF2, CEMIP2, CERK, CFD, CHD1, CHD2, CHERP, CIRSR, CKAP4, CLASRP, CLC, CLK1, CLK3, CLK4, CNOT6L, COG1, COG3, COQ8A, CORO7, CREBBP, CREM, CRNKL1, CRY2, CRYBG1, CSGALNACT1, CSGALNACT2, CSNK1D, CTC1, CTDSPL2, CTNNB1, CUL2, CUL5, CXCR3, CXCR4, CYTH1, DBF4, DCAF16, DCTN4, DCTN6, DDIT3, DDX3X, DDX47, DDX56, DDX6, DENND6A, DGKD, DHRS3, DHX15, DHX36, DHX38, DHX8, DIS3, DIS3L2, DMTF1, DNAJB1, DNAJB6, DOCK10, DPH1, DUS3L, DUSP11, DYNLT1, EEIG1, EIF1B, EIF2AK3, EIF5, ELF1, EML4, ERCC5, ETF1, EZR, FAM177A1, FAM193A, FAM76B, FASN, FASTKD5, FBXL3, FBXO3, FBXO33, FBXO34, FCER1A, FHIP2B, FNBP4, FOSL2, FOXK1, FOXP1, FRAT1, FRYL, FTH1, FURIN, FZR1, G3BP2, GABARAPL1, GADD45A, GADD45B, GET4, GIGYF2, GLUL, GMEB2, GOLT1B, GOSR1, GPCPD1, GPR132, GPR18, GPR183, GRAMD1A, GSPT1, GTF2B, GTF3C1, HAUS3, HBP1, HECTD1, HIF1A, HIP1R, HIPK1, HIVEP1, HLA-B, HLA-C, HLA-DQA1, HLA-DQB1, HLA-DRA, HLA-F, HNRNPH1, HSPA13, HSPA9, ICOS, IDI1, IFNGR1, IFRD1, IKZF5, IP6K1, IQSEC1, IREB2, IRF2BP2, IRS2, ISCA1, IST1, ITGA5, ITPKB, JADE1, JMJD1C, JMJD6, JOSD1, JUN, JUND, KANSL2, KAT6A, KBTBD2, KCNQ1, KCTD5, KDM2A, KDM3A, KDM3B, KDM6A, KDM6B, KHNYN, KLF16, KLF3, KLHDC2, KLHL24, KMT2D, KMT2E, KRT1, LAMTOR3, LEPROTL1, LFNG, LIMK2, LMBR1L, LPIN1, LRIG1, LRRC37B, LUC7L, LYPD3, MAFK, MAML2, MAP2K7, MAP3K14, MAP4K4, MAPK8IP3, MAU2, MBIP, MED13L, MED17, MED6, MEF2D, MEPCE, METRNL, METTL16, MGAT5, MIDEAS, MIDN, MPHOSPH10, MPP7, MTERF4, MTFP1, MTMR6, MUTYH, MXI1, MYO15B, NAA16, NAMPT, NAXD, NCOA5, NCOR2, NDEL1, NDST2, NECAP1, NFE2L2, NFKB1, NFKB2, NFKBIZ, NFRKB, NGDN, NINJ1, NIPBL, NLRP1, NOL11, NOL4L, NR1D2, NR2C2, NR3C1, NR4A1, NR4A2, NRBF2, NUP153, NUP54, NXF1, OGA, OSBP, OSER1, P2RY10, PAFAH1B2, PAG1, PAN3, PASK, PDCD4, PDE4B, PDE4D, PDP1, PELI1, PER1, PFKFB3, PGRMC2, PHF12, PHF3, PHRF1, PIK3CA, PIK3CD, PIK3IP1, PIK3R1, PIM3, PIP4P1, PKD1, PLA2G6, PLCD1, PLEKHA2, PLK3, PNPLA8, POLR3E, PPAN, PPARD, PPM1A, PPP1CB, PPP1R16B, PPP4R3A, PRDM2, PRP4K, PRPF38B, PRRC2C, PTGER4, PTP4A1, PWP2, QRICH1, R3HDM2, RAB11FIP4, RAB21, RAB30, RAB8B, RAE1, RANBP2, RANGAP1, RAPGEF6, RB1CC1, RBBP6, RBM12, RBM25, RBM38, RBM39, RBM5, RELA, RERE, REXO1, RFC1, RGCC, RGS1, RGS2, RNF125, RNF138, RNF19A, RNF25, RNF4, RNF44, RNMT, RORA, RPS26, RRN3, RSRC2, S100B, S1PR1, SAFB2, SAMSN1, SART3, SBNO2, SC5D, SCAF8, SDCBP, SDE2, SEC14L2, SECISBP2L, SELENOK, SELENOO, SEMA4D, SERINC1, SERINC5, SESN1, SESN3, SETD1B, SETD5, SF1, SFPQ, SFXN1, SGSH, SGTB, SIAH2, SIK1, SIK3, SIRAL2, SIRT1, SKI, SLA, SLC12A6, SLC16A3, SLC20A1, SLC2A3, SLC38A2, SLC5A6, SLC7A5, SMAD4, SMAD7, SMAP2, SMNDC1, SMPD4, SNN, SNRK, SPEN, SPTBN1, SPTY2D1, SQSTM1, SREBF1, SRGN, SRRM1, SRRM2, SRSF2, SRSF6, STAT3, SUPV3L1, SYAP1, TAMALIN, TBC1D10A, TBC1D15, TCF20, TCP11L2, TENT4B, TENT5C, TFIP11, TGFBR2, TGIF1, TGIF2, THAP7, THRA, THRAP3, THUMPD1, TIAM1, TIMM10B, TIPARP, TLE3, TLK2, TM2D3, TMEM131L, TMEM204, TMEM245, TMEM63A, TNFAIP3, TNFRSF10B, TNFRSF25, TNIK, TNRC18, TOE1, TOR1AIP1, TP53BP2, TPCN1, TRAF1, TRAPPC14, TRIM13, TRMO, TRMU, TSHZ1, TUBA4A, TUBGCP6, TUT4, UBE2B, UBE2H, UHRF2, UPF1, USP11, USP20, USP3, USP36, VIRMA, VPS37B, WDR20, WDR33, WDR43, WDR48, WDR74, WHAMM, XAB2, YJU2B, YLPM1, YPEL5, YWHAG, ZBTB17, ZBTB18, ZBTB7A, ZC3H12A, ZC3H12D, ZC3H13, ZC3H7A, ZFP36, ZFYVE27, ZNF160, ZNF274, ZNF276, ZNF3, ZNF317, ZNF331, ZNF362, ZNF395, ZNF644, ZNF830, ZSCAN18, ZSCAN25

Column: pone.0141171.s004.xls-Genes_Down_mRNA-Unnamed_24
Genes (96): ARID5A, ARRDC2, ATF7IP2, AZU1, BACH2, BCL11B, BCL3, BIRC3, CCNT1, CCR4, CCR7, CD83, CHD1, CNOT6L, CREM, CTSG, DCTN6, DDX6, DEFA3, DEFA4, DHRS3, DNLZ, ELANE, FBXL3, FBXO32, FCGR3B, FOSL2, G3BP2, GPR132, HBA1, HBA2, HBB, HBP1, HIF1A, HLA-B, HLA-C, HLA-DRA, HLA-F, KCNQ1, KDM6B, KLHL24, KRT1, LYPD3, LYZ, METRNL, MPO, MXI1, MYB, NAMPT, NFE2L2, NINJ1, NOL11, NR1D2, NR4A2, OSER1, PAFAH1B2, PAG1, PASK, PDE4D, PER1, PFKFB3, PIK3CA, PIK3R1, PPP1CB, PRTN3, RAB21, RAPGEF6, REST, RNF125, RPL21, RPS26, S100A8, S100A9, S100B, SAMSN1, SC5D, SDCBP, SELENON, SERINC1, SESN1, SESN3, SETD1B, SGTB, SLC25A37, SLC2A3, SPEN, SRGN, TAMALIN, TCP11L2, TGFBR2, TGIF1, TMEM204, TRMO, YPEL5, ZBTB18, ZNF331

Column: pone.0141171.s004.xls-Genes_Down_mRNA-Unnamed_25
Genes (82): ACTN1, AK5, ARRB1, AZU1, BACH1, BCL3, CCR4, CD300A, CD68, CDKN1C, CFD, CFP, CLC, CREBBP, CSF1R, CST3, CTSG, CUX1, CX3CR1, DEFA3, DEFA4, DHRS3, ELANE, FAM13A, FCER1A, FCER1G, FCGR3A, FCGR3B, FCN1, FGL2, FHL1, FOXP1, GATA3, GLUL, HCK, HLA-B, HLA-DQB1, HLA-DRA, HLA-DRB1, HLA-DRB5, HMOX1, IL6ST, IRS2, KCNQ1, KRT1, LYN, LYZ, MAML2, MPO, MS4A7, NR1D2, NR4A2, PDE4D, PER1, PHF3, PLK3, PRKCA, PRTN3, PYROXD1, RIN3, RNF130, RPS17, RPS26, RSRC2, S100A8, S100A9, SERPINA1, SESN1, SESN3, SIRT1, SLC2A3, SLC40A1, SPI1, SPTBN1, SRRM1, TAMALIN, TRABD2A, TSPAN18, TYROBP, WHAMM, ZNF331, ZNF609

Column: pone.0141171.s004.xls-Genes_Down_mRNA-Unnamed_26
Genes (79): ACTN1, AZU1, BACH2, CCR4, CCR7, CD300A, CD68, CDKN1C, CFD, CFP, CHD1, CNOT6L, CREM, CRYBG1, CSF1R, CST3, CTSG, CUX1, CX3CR1, DEFA3, DEFA4, ELANE, FAM110A, FCER1A, FCER1G, FCGR3A, FCGR3B, FCN1, FGL2, FOSL2, GLUL, GPR132, HBA1, HBA2, HBB, HCK, HLA-B, HLA-DQB1, HLA-DRA, HLA-DRB1, HLA-DRB5, HMOX1, IFI30, IFITM3, IFNGR1, KCNQ1, KRT1, LYN, LYZ, METRNL, MPO, MS4A7, NAMPT, NFE2L2, NR4A2, PASK, PDE4D, PFKFB3, PIK3CA, PPP1CB, PRTN3, RAPGEF6, RPS17, RPS26, S100A8, S100A9, SAMSN1, SC5D, SDCBP, SERPINA1, SESN3, SLC25A37, SLC2A3, SPI1, SPON2, TSPAN18, TXNRD3, TYROBP, ZNF331

Column: pone.0141171.s004.xls-Genes_Down_mRNA-Unnamed_27
Genes (177): ABI3, ADA, ANXA2, ANXA4, ANXA5, AOAH, AP2A1, ARRB1, ASAH1, BST2, CALHM6, CARD16, CASP1, CD300A, CD38, CD68, CD74, CDK2AP1, CDKN1C, CFD, CFP, CHST2, CLIC3, CMC1, COG4, COTL1, CPQ, CSF1R, CST3, CST7, CTSB, CTSC, CTSS, CTSW, CTSZ, CUX1, CX3CR1, CXCR3, DHFR, EFHD2, EIF2AK2, EPSTI1, FAM110A, FBXO6, FCER1A, FCER1G, FCGR3A, FCGR3B, FCN1, FCRL6, FGFBP2, FGL2, FGR, GALNT10, GBP1, GBP2, GLIPR1, GNS, GSTM1, GZMA, GZMB, GZMH, GZMK, HCK, HELZ2, HLA-DQB1, HLA-DRB1, HLA-DRB5, HMOX1, HOPX, IDH2, IFI27, IFI30, IFI35, IFI6, IFIT1, IFIT3, IFITM2, IFITM3, IGLL5, IL2RB, IRF7, ISG15, ITGAM, ITGB1, ITM2C, JCHAIN, JPT1, KIAA0930, KLRD1, KLRF1, KRT1, LAG3, LAMP3, LAP3, LGALS1, LGALS9, LMNB1, LY6E, LYN, MAN1A1, MAP3K8, MCM4, MCM5, METRNL, MRPS18C, MS4A7, MT2A, MX1, MYD88, MYO1F, MZB1, NAGK, NKG7, NQO2, OAS1, OAS2, OAS3, OASL, PARP9, PARVB, PATL2, PDXK, PGAP6, PIK3AP1, PLPBP, PLSCR1, PRF1, PRMT2IP, PRR5L, PRSS23, PSAP, PSME2, PTTG1, PYCARD, PYHIN1, QTMAN, REEP5, RHOC, RNPEP, RRAS, RRM1, RRM2, RSAD2, S100A11, S100A4, SAT1, SERPINA1, SIDT2, SLAMF7, SLC16A3, SPATS2L, SPI1, SPON2, STAT1, STX11, TAPBPL, TCL1A, TESC, TGFBR3, TIMP1, TNFRSF1B, TNFSF10, TREX1, TTC38, TUBA1B, TXNDC5, TXNRD2, TYMP, TYROBP, UBE2L6, UCP2, UNC93B1, VASP, WARS1, XAF1, ZNRD2

Column: pone.0141171.s004.xls-Genes_Down_mRNA-Unnamed_28
Genes (128): ABI3, ADAP1, ADGRG1, ANXA2, ANXA4, AOAH, AP2A1, APLP2, ARRB1, CD300A, CD38, CD68, CDK2AP1, CDKN1C, CFD, CFP, CHST2, CLC, CMC1, CSF1R, CST3, CTSB, CTSS, CTSZ, CUX1, CX3CR1, CXCR3, DHFR, EFHD2, FAM110A, FCER1A, FCER1G, FCGR3A, FCGR3B, FCN1, FCRL6, FGFBP2, FGL2, FGR, GLIPR1, GNLY, GNS, GSTM1, GZMA, GZMB, GZMH, HCK, HELZ2, HLA-DQB1, HLA-DRB1, HLA-DRB5, HMOX1, HOPX, IFI30, IFIT1, IFITM3, IGLL5, IL2RB, IRF1, ITGAM, ITGB1, ITM2C, JCHAIN, KIAA0930, KLRD1, KLRF1, KRT1, LAG3, LGALS1, LMNB1, LYN, MAN1A1, MAP3K8, MCM4, MCM5, METRNL, MS4A7, MT2A, MXRA7, MYD88, MYO1F, MZB1, NKG7, NQO2, NR4A1, OAS1, OASL, PCNA, PDXK, PGAP6, PIK3AP1, PLEK, PRF1, PRMT2IP, PRR5L, PRSS23, PSAP, PTTG1, PYHIN1, QTMAN, RHOB, RHOC, RPS26, RRAS, RRM1, RRM2, S1PR5, SAT1, SERPINA1, SIDT2, SLAMF7, SPI1, SPON2, STX11, TBX21, TESC, TGFBR3, TNFRSF1B, TNFSF10, TTC38, TUBA1B, TXNDC5, TYMP, TYROBP, UNC93B1, WARS1, ZEB2, ZNRD2

Column: pone.0141171.s004.xls-Genes_Down_mRNA-Unnamed_29
Genes (132): ABI3, ADA, ANXA2, ANXA4, AOAH, AP2A1, APLP2, ARRB1, ASAH1, CD300A, CD38, CD68, CDK2AP1, CDKN1A, CDKN1C, CFD, CFP, CHST2, CLIC3, CLTC, CMC1, CPQ, CSF1R, CST3, CTSB, CTSS, CTSZ, CUX1, CX3CR1, CXCR3, DHFR, EFHD2, EIF2AK2, FAM110A, FCER1A, FCER1G, FCGR3A, FCGR3B, FCN1, FCRL6, FGFBP2, FGL2, FGR, GBP1, GLIPR1, GNLY, GNS, GSTM1, GZMA, GZMB, GZMH, HCK, HELZ2, HLA-DQA1, HLA-DQB1, HLA-DRB1, HLA-DRB5, HMOX1, HOPX, IFI30, IFI6, IFIT1, IFIT3, IFITM3, IGLL5, IL2RB, ITGAM, ITGB1, ITM2C, JCHAIN, KIAA0930, KLRF1, KRT1, LAG3, LAP3, LGALS1, LGALS9, LMNB1, LYN, MAN1A1, MAP3K8, MCM4, MCM5, METRNL, MS4A7, MT2A, MYD88, MYO1F, MZB1, NQO2, OAS1, OAS3, OASL, PCNA, PDXK, PGAP6, PIK3AP1, PRF1, PRMT2IP, PRR5L, PRSS23, PSAP, PTTG1, PYHIN1, QTMAN, RHOB, RHOC, RRAS, RRM1, RRM2, S100A11, S1PR5, SAT1, SERPINA1, SIDT2, SPI1, SPON2, STX11, TAPBPL, TESC, TGFBR3, TNFRSF1B, TNFSF10, TTC38, TUBA1B, TXNDC5, TYMP, TYROBP, UNC93B1, WARS1, XAF1, ZNRD2

Column: pone.0141171.s004.xls-Genes_Down_mRNA-Unnamed_30
Genes (152): ABCG1, ARID5A, ARRB1, ARRDC2, ATP2B1, BACH1, BACH2, BCL3, CALHM6, CAMK2D, CCR4, CD28, CD300A, CD68, CD83, CDKN1A, CDKN1C, CERK, CFD, CFP, CHD1, CLC, CNOT6L, CPQ, CREM, CRYBG1, CSF1R, CST3, CTSS, CUX1, CX3CR1, DCTN6, DDX21, DDX6, DHRS3, DUSP16, DYNLT1, EZR, FAM110A, FBXL3, FCER1A, FCER1G, FCGR3A, FCGR3B, FCN1, FGL2, FGR, FOSL2, G3BP2, GABARAPL1, GIMAP7, GLIPR1, GNS, GOLT1B, GPR132, GSTM1, HBA1, HBA2, HBB, HBP1, HCK, HIF1A, HLA-DRB1, HLA-DRB5, HMOX1, HSPA13, IFI30, IFITM3, IFNGR1, INSIG1, IP6K1, ITGAM, KCNQ1, KIAA0930, KLF3, KLHL24, KLRB1, KLRF1, KRT1, LAPTM4A, LFNG, LYN, LYPD3, MAN2C1, METRNL, MS4A7, MTFP1, MTMR6, NAMPT, NFE2L2, NINJ1, NR1D1, NR1D2, NR4A2, OPA1, P2RY10, PAFAH1B2, PAG1, PASK, PDE4D, PER1, PFKFB3, PIK3AP1, PIK3CA, PIK3R1, PNPLA8, PPP1CB, PSAP, PYROXD1, RAB21, RAB30, RAB8B, RHOC, RNF125, RORA, RPS26, S1PR1, SAMSN1, SC5D, SDCBP, SDE2, SELENON, SERINC1, SERPINA1, SESN3, SGTB, SIDT2, SLC25A37, SLC2A3, SPI1, SPON2, TCP11L2, TGFBR3, TIMP1, TMEM127, TNFRSF1B, TNIK, TOR1AIP1, TRAF1, TRIM8, TRMO, TTC38, TXNRD3, TYMP, TYROBP, UNC93B1, USP3, VPS37B, WARS1, YPEL5, ZBTB18, ZNF331

Column: pone.0141171.s004.xls-Genes_Down_mRNA-Unnamed_32
Genes (333): AAR2, ABHD17B, ADAM19, ADGRG1, ADNP2, ALG2, ARPC5L, ARPP19, ATF7IP, ATP6V0C, ATXN1L, B3GNT2, BACH1, BACH2, BCAS2, BCL2A1, BCL3, BHLHE40, BIRC3, BNIP2, BTG1, BTG2, BZW1, C12orf75, C1GALT1, C3orf38, CAMK2D, CASK, CBX4, CCDC59, CCNG2, CCNT1, CCR4, CD300A, CD69, CD74, CD79B, CD83, CDCA4, CDKN1A, CDR2, CEBPB, CFL2, CGRRF1, CHPT1, CIRSR, CKAP4, CLC, CLDND1, CLP1, COQ10B, CREBRF, CSNK1G3, CSRNP1, CST7, CTSW, CUL5, CXCR4, CXXC5, CYCS, DCAF16, DDIT3, DDIT4, DDX6, DEFA3, DEGS1, DHRS3, DNAJB9, DUSP1, DUSP2, DUSP5, DYNLT1, EFHD2, EIF1, EIF1AD, EIF1B, EIF2AK3, EIF5, ELOA, EPSTI1, FAM53C, FAS, FASTKD5, FBXO28, FBXO33, FBXW7, FCHSD2, FCRL6, FEM1B, FEN1, FGFBP2, FOS, FURIN, G3BP2, GADD45A, GCC1, GNA12, GNLY, GOLT1B, GPR174, GPR18, GPR183, GRPEL1, GSTM1, GTF2B, GUCD1, GYG1, GZMA, GZMB, GZMH, H1-2, H3-3B, HBA2, HBP1, HERPUD1, HIF1A, HLA-C, HLA-DQA1, HLA-DQB1, HLA-DRA, HLA-DRB1, HLA-DRB5, HMGB2, HOPX, HSPA13, HVCN1, IER5, IFI30, IFI44, IFI44L, IFIT5, IGLL5, IKZF3, IKZF5, IREB2, IRF1, IRF2BP2, IRF8, IRS2, ITGAE, ITGAM, JAZF1, JCHAIN, JMJD6, JUN, JUNB, JUND, KANSL2, KAT7, KBTBD2, KCTD5, KDM2A, KLF10, KLHL24, KLHL28, KLRD1, KLRF1, KRR1, KRT1, LAPTM4A, LGALS1, LGALS3, LLPH, LRRC59, LRRC8C, LYN, LYST, LYZ, MAD2L1BP, MAFK, MAP3K1, MAP3K8, MAPK1IP1L, MATK, MCRIP2, MED13, MEF2D, METRNL, MEX3C, MIER1, MKNK2, MOB4, MRM3, MRPL10, MRPL44, MT2A, MTHFD2, MUL1, MX1, MYADM, MZB1, NAA50, NAMPT, NCOA3, NFE2L2, NFIL3, NFKBIA, NFKBIB, NINJ1, NKG7, NR4A1, NR4A2, NRBF2, ODC1, OSER1, OSM, OTUD1, P2RX5, P2RY10, PAFAH1B2, PATL2, PDE4B, PDLIM1, PELI1, PER1, PEX2, PIK3AP1, PIK3CA, PIM3, PJA2, PLEK, PLPP5, PMAIP1, PPIF, PPP1R15A, PPP1R15B, PPP2CA, PPP3R1, PPTC7, PRDM1, PRDM2, PRF1, PRNP, PRSS23, PTGER4, PTP4A1, PTPN1, PYROXD1, RAB18, RAB1A, RAB21, RAB30, RAB5A, RAB8B, RAB9A, RAP2C, RBBP6, RBM38, RC3H2, RCL1, RELB, RGS1, RGS2, RHOB, RHOH, RIPK2, RNF6, RO60, RPS26, RUNX3, S100A4, S100A8, S100A9, S1PR5, SAR1A, SBDS, SDE2, SELENOK, SELENOT, SERINC1, SGK1, SGTB, SH2B3, SIAH2, SIK1, SLC2A1, SMCR8, SMIM15, SNN, SOCS1, SPI1, SPON2, SPTY2D1, SQSTM1, STX11, TAMALIN, TBPL1, TBX21, TCL1A, TENT5C, TERF2IP, TFAM, TGFBR3, TGIF1, TIFA, TIMM10B, TIMM17A, TM2D3, TMEM156, TMEM167B, TMEM50A, TNFAIP3, TOR1AIP1, TP53INP1, TRAK1, TRMO, TXNDC5, TXNRD3, TYROBP, TYW1, UBE2J1, USP3, USP38, UTRN, UVRAG, VAMP1, WHAMM, YBX3, YPEL5, YWHAG, YWHAH, ZBTB10, ZBTB7A, ZC3H12A, ZCCHC2, ZEB2, ZFAND2A, ZFP36, ZFP36L2, ZFP91, ZNF394, ZNF639, ZNF644

Column: pone.0141171.s004.xls-Genes_UP_mRNA-These_are_for_each_CUFFDIFF_comparison_the_list_of_genes_with_1_5x_increased_UP_mRNA_expression_the_count_for_which_is_the_last_number_in_the_headers
Genes (895): AAGAB, AARS1, ABCF2, ABI3, ABRACL, ACAA2, ACADM, ACAT1, ACOT8, ACSL5, ACSS1, ACTR3, ADA, ADAP1, ADD3, ADGRG1, AGTRAP, AHCY, AHCYL1, AHSA1, AIDA, AIFM1, AK2, AKR1A1, ALDH18A1, ALOX5AP, ANAPC11, ANAPC16, ANP32A, ANTKMT, ANXA2, ANXA4, ANXA5, ANXA6, AOAH, AP1S1, AP1S2, AP2B1, AP2S1, APEH, APMAP, APOBEC3C, APOBEC3G, APOL1, APOL2, ARF3, ARL2, ARL5A, ARL6IP5, ARL6IP6, ARMC6, ARPC1B, ARPC2, ARPC3, ARPC4, ARPC5, ARRDC3, ASAH1, ATOX1, ATP2B4, ATP5F1C, ATP5F1E, ATP5MC1, ATP5MC3, ATP5MF, ATP5MK, ATP5PB, ATP5PD, ATP5PF, ATP6V0E1, ATP6V0E2, ATP6V1D, ATPAF1, AZI2, AZU1, BAG1, BANF1, BATF, BCL2, BCL2L1, BCL2L12, BCL2L13, BID, BLOC1S1, BLVRA, BORCS7, BRK1, BSG, BST2, BTN3A2, BZW2, C12orf75, C19orf12, C19orf25, C1orf162, CALCOCO2, CALHM6, CALM3, CALR, CANX, CAP1, CAPG, CAPN1, CAPN2, CARD16, CASP1, CASP4, CAT, CBFB, CBR1, CBX1, CCDC107, CCDC167, CCDC32, CCDC85B, CCT3, CCT5, CCT7, CD244, CD27, CD300A, CD320, CD38, CD3D, CD3G, CD48, CD53, CD63, CD68, CD79B, CD8A, CD8B, CD8B2, CDC25B, CDC26, CDC42EP3, CDK2AP1, CDK2AP2, CDK4, CDKN1C, CERS2, CFAP298, CFDP1, CFL1, CFP, CHCHD10, CHCHD3, CHMP2A, CHMP4A, CHMP5, CHP1, CHST12, CHST2, CIAO2A, CISH, CITED4, CKLF, CKS1B, CLIC3, CLNS1A, CLPP, CLPTM1L, CLSTN3, CMC1, CMPK2, CMSS1, CNDP2, CNPY2, COA3, COA4, COA8, COG4, COMMD3, COMMD8, COMT, COPB2, COPS6, COTL1, COX5A, COX6A1, COX6B1, COX7A2L, CREB3, CRELD2, CRLS1, CSF1R, CSRP1, CST3, CST7, CSTB, CTSC, CTSD, CTSG, CTSH, CTSS, CTSW, CTSZ, CUEDC2, CUX1, CX3CR1, CXXC5, CYB561A3, CYB5A, CYB5R4, CYBA, CYC1, CYP4V2, DACT1, DAD1, DARS1, DBI, DBNL, DCAF13, DCPS, DCTPP1, DDOST, DDT, DDX60, DDX60L, DECR1, DEFA3, DEFA4, DEMA1, DENR, DEXI, DHFR, DHRS4, DHRS7, DMAC1, DNAJC10, DNASE2, DNPH1, DPM2, DPP3, DPP4, DPY30, DRAP1, DTX3L, DTYMK, DUSP23, DUT, DYNLL1, DYNLRB1, EAF2, EBNA1BP2, ECH1, ECHDC1, ECHS1, EFHD2, EIF2AK2, EIF2S1, EIF3I, EIF4EBP2, ELANE, ELF4, ENO1, EPSTI1, ERAP1, ERAP2, ETFA, EXOSC1, EXOSC5, FABP5, FAM13A, FBXL8, FBXO6, FCER1G, FCGR3A, FCGR3B, FCN1, FCRL3, FCRL6, FDPS, FERMT3, FGFBP2, FGL2, FGR, FH, FIBP, FKBP1A, FKBP2, FKBP3, FKBP5, FLI1, GABARAP, GALM, GALNT2, GBP1, GBP4, GBP5, GDI2, GET3, GGCT, GIMAP4, GLIPR2, GLRX, GLRX3, GMDS, GMPR2, GNAI2, GNB2, GNG2, GNG5, GNLY, GNPDA1, GNPTAB, GNS, GOT2, GPI, GPR160, GPR171, GPX1, GRHPR, GRN, GSDMD, GSK3A, GSR, GSTK1, GSTO1, GSTP1, GTF3C6, GZMA, GZMB, GZMH, GZMK, H1-0, H2BC12, HACD4, HADHB, HAGH, HAUS1, HBA1, HBA2, HBG2, HCK, HCLS1, HCST, HDDC2, HDHD2, HELZ2, HERC5, HERC6, HEXB, HIGD1A, HIGD2A, HIKESHI, HINT2, HLA-C, HLA-DRB1, HLA-DRB5, HM13, HMGN4, HMOX1, HNRNPA2B1, HOPX, HPF1, HPRT1, HPS3, HSD17B4, HSP90B1, HTATIP2, IARS2, IDH2, IER3IP1, IFI16, IFI27, IFI27L2, IFI30, IFI35, IFI44, IFI44L, IFI6, IFIH1, IFIT1, IFIT3, IFIT5, IFITM3, IFNGR2, IFT25, IGBP1, IGLL5, IL12RB1, IL2RA, IL2RB, IL2RG, ILK, IMPDH2, IPO4, IQGAP1, IRF2, IRF7, ISG15, ISG20, ISOC2, ITGAM, ITGB2, ITGB7, ITM2C, ITPA, JCHAIN, JPT1, KARS1, KDELR1, KIAA0040, KIAA0930, KIAA2013, KLF10, KLF6, KLRD1, KLRF1, KLRG1, KLRK1, KRCC1, LAG3, LAMP2, LAMP3, LAMTOR2, LAP3, LARS1, LASP1, LGALS1, LGALS3, LGALS3BP, LGALS9, LIMS1, LIPA, LMAN1, LMAN2, LPAR6, LPCAT1, LPXN, LRP10, LSM10, LTA4H, LY6E, LY75, LYN, LYPLA1, LYPLA2, LYRM1, LYZ, M6PR, MAD2L1, MAL, MAN1A1, MAPK1, MAPKAPK3, MARK2, MATK, MCM3, MCM4, MCTS1, MDFIC, ME2, MEA1, METTL5, MFHAS1, MFSD1, MITD1, MNAT1, MPO, MPV17, MRPL14, MRPL24, MRPL48, MRPL51, MRPL52, MRPS11, MRPS31, MS4A7, MSRB1, MT1F, MT1X, MT2A, MTCH2, MTHFD1, MVP, MX1, MX2, MYB, MYCBP, MYD88, MYL12A, MYL6, MYO1F, MZB1, NAA38, NABP2, NADK, NASP, NBDY, NCAPD2, NCKAP1L, NDUFA12, NDUFA2, NDUFA8, NDUFAF2, NDUFAF3, NDUFB1, NDUFB10, NDUFB2, NDUFB3, NDUFB5, NDUFB6, NDUFS6, NDUFS7, NEDD8, NEK7, NHERF1, NHP2, NIT2, NKG7, NME1, NME1-NME2, NME2, NMI, NNT, NOP10, NPC2, NPDC1, NPTN, NQO2, NRDC, NSMCE1, NT5C3A, NTPCR, NUCB1, NUDT1, NUDT2, NUDT22, NUDT5, NUTF2, OAS1, OAS2, OAS3, OASL, OAZ1, ORMDL2, OSTC, OSTF1, OSTM1, OXCT1, P4HB, PA2G4, PAFAH1B3, PAICS, PAPSS1, PARK7, PARP1, PARP12, PARP4, PARP9, PARVB, PATL2, PCED1B, PCK2, PCMT1, PCNA, PDAP1, PDCD10, PDCD2, PDCD5, PDE6D, PDIA4, PDIA6, PDLIM1, PDLIM2, PEA15, PFDN4, PFKP, PGAM1, PGD, PGLS, PHB1, PHF11, PHPT1, PIGK, PIK3AP1, PIM1, PITPNA, PKM, PLAAT4, PLAC8, PLEK, PLEKHF2, PLEKHJ1, PLGRKT, PLPBP, PLSCR1, PLSCR3, PMAIP1, PMVK, PNKD, PNP, POC1B, POLR2G, PPA1, PPIA, PPIB, PPID, PPM1G, PPP1CA, PPP1R14B, PPT1, PRAF2, PRCP, PRDM1, PRDX1, PRDX3, PRDX4, PRDX5, PRELID1, PRF1, PRKACA, PRKAG1, PRMT1, PRMT5, PRPS2, PRPSAP1, PRR13, PRR5, PRR5L, PRSS23, PRTN3, PSAP, PSENEN, PSMA5, PSMA6, PSMB10, PSMC5, PSMD14, PSMD4, PSMD8, PSMD9, PSME1, PSME2, PTEN, PTGER2, PTMS, PTP4A2, PTPA, PTPN18, PTPN22, PTPN9, PTPRCAP, PTTG1, PYCARD, PYHIN1, QDPR, RAB10, RAB27A, RAB29, RAB37, RAC2, RALB, RALBP1, RB1, RBCK1, RBX1, RCC1, RDH11, RECQL, REEP5, RER1, RGS19, RGS3, RHOA, RHOB, RHOC, RHOT1, RIGI, RNASEH2B, RNASEH2C, RNF167, RNF181, RNPEP, ROMO1, RPA1, RPA2, RPS27L, RPS6KA1, RPUSD3, RRAS, RRM2, RSAD2, RTN3, RUVBL1, RUVBL2, S100A11, S100A4, S100A6, S100A8, S100A9, SAE1, SAMD3, SAMD9, SAMD9L, SAMHD1, SCP2, SDF2L1, SDHAF3, SEC11A, SEC11C, SELENOH, SEM1, SEPTIN2, SERPINA1, SERPINB1, SERPINB6, SETD3, SFT2D1, SH2D3C, SH3BGRL, SH3BP1, SH3BP5, SHFL, SHISA5, SHMT2, SIGMAR1, SIRPG, SIT1, SKA2, SLAMF6, SLAMF7, SLC25A11, SLC25A20, SLC25A46, SLC35A4, SLC35B2, SLC35D2, SLC38A10, SLC39A1, SLC40A1, SLC46A3, SLC50A1, SLC66A3, SLX9, SMIM20, SMIM29, SMIM30, SMS, SNAP23, SNAP29, SNAPIN, SNF8, SNX15, SNX3, SNX32, SOCS2, SP100, SP110, SP140, SPATS2L, SPCS1, SPCS2, SPI1, SPN, SPON2, SQOR, SRI, SRM, SSBP1, SSR3, STARD3NL, STAT1, STAT2, STIP1, STMN1, STOM, STOML2, STRADB, STT3A, STX8, SUCLG1, SUGT1, SYTL3, TADA3, TAF12, TALDO1, TAPBPL, TBCA, TBX21, TCEA1, TCEAL8, TCL1A, TCTA, TESC, TFDP1, THEMIS, THOC7, TIGIT, TIMM13, TIMM8B, TIMMDC1, TIMP1, TM7SF3, TMED3, TMED9, TMEM101, TMEM106C, TMEM126B, TMEM141, TMEM147, TMEM218, TMEM230, TMEM250, TMEM258, TMEM35B, TMEM59, TMX1, TNFSF10, TNFSF12, TOR2A, TOR3A, TPM3, TPP1, TPST2, TRADD, TRAFD1, TRANK1, TRAPPC1, TRAPPC3, TREX1, TRIM14, TRIM22, TRIM25, TRIM69, TSC22D4, TSLIG1, TSPAN17, TSPAN31, TTC1, TTC38, TUBA1B, TWF2, TXN, TXN2, TXNDC12, TXNDC15, TXNDC17, TXNDC5, TYMP, TYROBP, UBA3, UBE2E1, UBE2L6, UBL5, UBL7, UBQLN2, UBR7, UCHL3, UCHL5, UGCG, UGP2, UNC45A, UNC93B1, UPP1, UQCC2, UQCR10, UQCRC1, UQCRH, USB1, USO1, USP18, VAMP5, VAMP8, VASP, VIM, VKORC1, VMP1, VPS26B, VPS26C, VPS36, VSIR, VTI1B, WARS1, WASHC3, WBP1L, WDR1, WDR77, WRNIP1, XAF1, XBP1, XPOT, XRCC5, YBX3, YIF1A, YIF1B, YWHAH, YWHAQ, ZBP1, ZMAT5, ZNF585A, ZNHIT1, ZYX
